Gene lists read by software from the paper's tables and supplementary files (Rummagene). Names were converted to human gene symbols, whatever the organism studied; row order is not kept.

Genes (12): A1BG, ARSB, CYP27A1, GALNS, GLA, GLB1, GUSB, IDS, LIPA, NAGLU, SMPD1, TPP1
Column: main.nxml--Third_Tier

Paper: PMC10761901
